Paper: PMC4318222
Source: Rummagene, which extracts columns of genes from supplementary tables. Genes are given as human symbols even where the study used another organism, and not in the table's order.

Column: 13058_2014_477_MOESM3_ESM.xlsx-Sheet1-Unnamed_1
Genes (24): HSD3B1 HSD17B1 SHBG AR PGR HSD17B4 CYP19A1 CYP11A1 COMT SULT1E1 ESR2 AKR1C4 UGT1A8 ESR1 STS CYP21A2 CYP2C9 UGT2B7 HSD17B2 SRD5A1 CYP1B1 UGT2B17 HSD3B2 CYP3A4
